Gene lists read by software from the paper's tables and supplementary files (Rummagene). Names were converted to human gene symbols, whatever the organism studied; row order is not kept.

Genes (189): AIMP1 AIMP2 AQR BRIX1 BUD13 CACTIN CCT2 CCT3 CCT4 CCT5 CCT6A CCT7 CCT8 CD2BP2 CDC40 CDC5L CDK12 CIRBP CRNKL1 CWC22 DAP3 DDX21 DDX23 DDX5 DHX35 DHX38 DHX8 EBNA1BP2 EEF1E1 EIF4A3 EPRS1 EXOC1 EXOC2 EXOC3 EXOC4 EXOC5 EXOC6 EXOC7 EXOC8 GNL3 GTF2A2 H1-10 HNRNPA2B1 HNRNPA3 HNRNPC HNRNPF HNRNPH1 HNRNPK HNRNPM HNRNPR HNRNPU HSP90AA1 HSP90AB1 HSPA4 IARS1 IGF2BP1 IGF2BP3 KARS1 KIF3A KIF3B LARS1 LSM3 LUC7L2 LUC7L3 LYAR MAGOH MARS1 MFAP1 MRE11 MRPS10 MRPS11 MRPS12 MRPS14 MRPS15 MRPS16 MRPS18A MRPS2 MRPS22 MRPS24 MRPS25 MRPS26 MRPS28 MRPS30 MRPS31 MRPS34 MRPS35 MRPS5 MRPS6 MRPS9 MSH2 MSH6 MTREX MYBBP1A NOLC1 NOP56 OGT PARD6B PAXBP1 PFDN1 PFDN2 PFDN4 PFDN5 PLRG1 PNN PPIL1 PPIL2 PPIL3 PPM1G PRKCI PRP4K PRPF18 PRPF31 PRPF4 PRPF40A PWP1 QARS1 RAD50 RARS1 RBM15 RBM25 RBM28 RBM39 RBMX RFC1 RFC2 RPS12 RPS13 RPS14 RPS15 RPS15A RPS16 RPS20 RPS21 RPS24 RPS25 RPS29 RPS3 RPS3A RPS6 RPS8 RSL1D1 SART1 SCYL2 SF1 SLC25A5 SLU7 SMU1 SNRNP200 SNRNP40 SNRNP70 SNRPC SNU13 SNW1 SNX1 SNX2 SP1 SRP14 SRRM1 SRRM2 SRSF11 SRSF9 SUDS3 SYF2 SYNCRIP TAF2 TAF4 TAF5 TAF7 TCERG1 TCOF1 TCP1 TFIP11 THOC1 THOC2 THOC5 THOC7 TRA2B TRIR TUFM USP39 VBP1 VPS26A VPS26B VPS29 VPS35 WBP11 XAB2 ZCCHC8 ZNF207
Column: msb201240-s4.xls-CORUM-ENSG
Caption: Supplementary Table 3A summary of the quantitative genome, transcriptome and proteome data of subunits of macromolecular complexes

Paper: PMC3472693
